Gene lists read by software from the paper's tables and supplementary files (Rummagene). Names were converted to human gene symbols, whatever the organism studied; row order is not kept.

Genes (183): FAS, MT-ND1, OLR1, C2CD4B, TOMM6, MT-ND4, BORCS8, DCAF12L2, IL4R, PCDHAC1, MT-ND2, CFP, ZYX, PNOC, FITM1, BST2, CRIP1, CD151, MPZL2, TMEM265, SLC11A1, METTL25B, MT-CYB, MC1R, CRTAC1, TNXB, MT-CO2, ADRA2A, IRF9, XAF1, KCNK7, ARFIP1, C2CD4A, KLHDC4, BAG3, STX3, MT2A, TMC4, JMJD7, BORCS8-MEF2B, AGAP4, SULT1A3, AARSD1, CEBPB, SERPINE1, DRD4, PLAC8L1, GBP1, SFN, RAB5B, HSF4, ARL8B, ARHGAP36, IQCN, ICAM1, IFITM2, DES, SH3GLB1, FLACC1, HBA1, MKNK2, CEBPD, FERMT3, OSMR, ADAMTS9, VSIG2, TMEM219, GPR35, C2CD2, TES, GPR4, SELE, AGER, EBF4, CD248, TNFRSF6B, ATF3, CPO, S100A8, ISG15, ITPKC, SCT, HLX, MT-ND6, MT-CO3, COL4A1, DEPP1, SLCO4A1, DHRS9, ST8SIA4, RAB1B, MT-CO1, ENPP6, EMSY, SYT6, FOSL1, PER1, NETO2, PAPPA2, ADRA1B, CASP9, SERPINA3, FAM167B, ZDHHC18, DET1, TENM3, OXT, GDF15, PPP1R17, YBX3, SLC52A3, MT1A, ATOH8, IFI35, MT-ATP6, TNFRSF12A, TNFRSF10D, MCL1, CNN2, PCDHA7, CD46, RASIP1, PLIN2, SQOR, MFSD11, ZNF581, SMYD1, SLC25A28, ZC3H12A, TACR3, MAFF, CRYBB2, A4GALT, LIF, CRHBP, MT1G, MSX1, MAB21L1, SCUBE1, AURKC, CLEC2B, HBB, KIAA0040, PGF, NBL1, HTR6, PTP4A3, SPNS1, PCBP3, ZFTRAF1, PSME3, TMEM138, CXCL1, IL33R, SPR, HLA-F, EDN1, IL18R1, ZNF44, FAM229A, HBA2, UBALD2, KCNA6, OSGIN1, PRR5L, RBPMS, OR2L13, TEAD4, YJU2B, TTLL3, SPACDR, UBE2G2, IFITM1, APOL1, BARHL2, CD164L2, DDI2, MT-ND3, CLCF1, CUL9, ADM, FSTL3, EPHA2
Column: mmc3.xlsx-all_SCZ_vs_normal-gene_name
Caption: are 345, 182, 2 and 541 differentially expressed genes for these four comparisons, respectively (**Supplementary Table S3**)  Supplementary Table S3Differentially expressed genes in each subtype of schizophrenia

Genes (105): CCL28, CLDN9, ALDOB, HBA2, PLEKHM1, BARHL2, WIPF2, MT-ND3, SIRT7, GDF15, MT-ND4, PCDHA8, NR2F2, GCC2, LAMTOR1, ZNF823, LDAH, SLC66A1, PER1, S100A8, SULT1A3, GCNA, MLKL, IL12RB2, PPP1R9A, HBA1, C2CD4B, STX3, TTLL3, DLEU7, ZC3H12A, ST8SIA4, ST8SIA2, HSPA1B, HLX, IQCN, RAB5B, TMEM265, TNFRSF6B, BAG3, CCNL1, PTPRF, PPP1R15A, KLHL1, ARHGAP36, RGS18, CRYBB2, LRRC55, RBKS, RAB1B, GALR1, ATOH8, ARL8B, TMEM50B, CNN2, REV3L, FBXO32, GRIA2, PLEKHH1, ELMO3, FITM1, GUCY1A1, HBG2, SERPINE1, NFATC3, CHKA, RGS8, HSPA1A, PCDHAC1, GPRIN3, BCL6B, KLHDC4, CSRNP3, TRIM26, YBX3, TOMM6, MKNK2, ADORA2A, C22orf42, MED12L, SETD5, FSHB, MT-CO2, TNFRSF10D, NFE2L3, HSPB1, PRR5L, CASP9, HMGCR, PAPPA2, SERPINF2, NR4A1, CENPQ, NOS1, SH3GLB1, MSX1, CGAS, ZNF44, DARS2, PLCXD2, MANBAL, TNFRSF12A, CIMAP1D, CLDN15, CYP2D7
Column: mmc3.xlsx-disorganized_SCZ_vs_normal-gene_name

Genes (304): GBP1, PCDHGA8, FMN2, IFI44L, C2CD4B, CFAP53, DNAAF19, TMEM219, MTREX, ODAD3, NAALAD2, DHRS9, PCDHGA4, DERL3, CLPTM1, FJX1, HIF1AN, NETO2, PLGLB2, IFITM1, GABARAPL1, FSTL3, REP15, NPIPA2, ATF3, MKNK2, SLC25A15, ADRA1A, CRYBB2, ADAM8, FLACC1, PDXDC1, MAML3, CLEC2B, RASGRF1, SPACDR, P3H3, FERMT3, SEPTIN6, DEPP1, IFI35, S100A8, UBE2G2, PITPNA, MC1R, RPS19, MT-CO2, SETD5, FAM174C, CFAP46, CCNA2, NMU, EFNA5, ZBTB38, OSGIN1, REPS2, TMEM138, TEX29, SERPINA3, CCDC81, AZU1, DDI2, ZFYVE9, RBM14-RBM4, SFN, RHBDD3, RABL2A, PAPPA2, PLP2, RFNG, C21orf140, NLRC5, NPIPB15, YBX3, PLEKHA4, KCNA6, OR2L13, COXFA4L2, CSAD, ARFIP1, RASIP1, SLC11A1, DPY19L2, S100A6, RBPMS, DNAJC9, GPRASP1, ETV7, ITPKC, NBL1, DRD4, TMEM108, VWA3A, MTSS1, GBP2, DESI1, KDM2B, FAM219B, MOK, DCAF12L2, RFX1, PCBP3, SLC4A8, ISG15, CRYGS, TCEAL1, JMJD7, DPYSL2, EIF4G3, OLR1, HRCT1, MAFF, TNFRSF25, MPZL2, TCP11L1, AARSD1, GARNL3, NEK5, FAM167B, IL18BP, NOD1, GNB3, ANKRD52, MAP2K6, CKAP2, SAXO4, MLKL, FBLN5, ZFTRAF1, MAPK15, ABAT, PALMD, MDGA1, GSDMB, VSIG2, BST2, SLC3A2, TEAD4, GPLD1, CD46, GRID1, TTC21A, NPIPA3, DRC12, RTEL1, NAGS, CFAP45, FGF17, NPHP1, TNFRSF6B, EGFL7, DEDD, NOP2, KIAA0408, CLCF1, ZZZ3, ENG, BTN3A2, SPNS1, CRTAC1, TOMM6, CD151, CSAG1, CFAP251, GALNT1, RELN, PSME3, MFSD11, NXPH2, DNAH6, TRAF7, EPB41L1, GDF15, IFI44, ZGLP1, CACNG6, EIF4EBP1, PLD5, PHKB, ACSL5, SPHKAP, COLQ, FAM229A, SLC38A6, AURKC, MYLK3, AGK, TNXB, ZYX, SIRT7, HSD17B11, PTDSS1, CUL9, TMEM86B, CFAP90, TMEM265, ASCC1, AIMP2, CRIP1, NT5C1A, SQOR, CELSR1, EDN1, NDNF, PLAC8L1, CELF3, RAB1B, CHKB, ITGA1, MFSD2A, RAB1A, CCDC57, IL4R, ZDHHC18, KIAA0513, CEBPB, C1R, CEL, C4orf33, ZC3H12A, ZNF581, HOATZ, HSF4, CCDC17, SELE, PCDHAC1, MT1A, ADM5, CNOT2, HLA-F, HTR6, GAD1, CUZD1, SCRN3, TRAPPC5, AGAP4, NKAP, HERC6, TNFRSF12A, CAPRIN1, SLC25A28, MNMIP1, DARS2, RPS6KB1, UFSP2, TNFRSF10D, PARP12, SPACA9, PFKM, NPIPA7, CP, MT-ND3, IAH1, MRC1, SPAAR, ZMYND10, MORN1, MX1, EOGT, CXCL11, HLX, TMC4, PGF, PCDHA5, TRAPPC10, STX3, CIMAP1B, CNN2, UCP3, SP2, ATP5F1A, OXR1, CEACAM19, GPR35, BORCS8-MEF2B, CFAP43, IRF9, C21orf58, DIPK1A, TRIB3, NEDD4L, ADRA1B, CPO, SCX, LY6E, MT-ATP6, SNRPA, CASP4, CFP, TYMP, DNM3, SYT11, FITM2, SMIM17, ZNF521, CD164L2, UBR3, HAPLN1, NCAPH2, MXD3, TES, SLCO4A1, CXCL1, AGER
Column: mmc3.xlsx-undifferentiated_SCZ_vs_normal-gene_name

Paper: PMC6116417
